Paper: PMC8122173
Source: Rummagene, which extracts columns of genes from supplementary tables. Genes are given as human symbols even where the study used another organism, and not in the table's order.

Column: main.nxml--Items
Caption: Erythrogram parameters were negatively influenced by Eimeria challenge or anticoccidial treatments (**Table 4**)  Effect of dietary anticoccidial substances on the erythrogram parameters of 35-day-old broiler chickens infected with mixed Eimeria speciesNCPCMSMMDNNSEMP-value
Genes (5): MMD, MTR, NTS, OCA2, PC
